Paper: PMC8208124
Source: Rummagene, which extracts columns of genes from supplementary tables. Genes are given as human symbols even where the study used another organism, and not in the table's order.

Column: IDRD_28_1934190.nxml--Formulae
Caption: experimental runs were prevailed and their corresponding responses: EE%, particle size, and Q8hr in **Table 3**  32.21 full factorial experimental design; experimental runs, independent variables, and measured responses of piperine-loaded bilosomesF1F2F3F4F5F6F7F8F9F10F11F12F13F14F15F16F17F18
Genes (11): ATP5PF F10 F11 F12 F2 F3 F5 F7 F8 F9 MAMLD1
